Gene lists read by software from the paper's tables and supplementary files (Rummagene). Names were converted to human gene symbols, whatever the organism studied; row order is not kept.

Genes (13): HPRT1, TGFBR2, GAPDH, TGFBR1, TNC, SOX9, ITGB1, COL2A1, SMAD2, SCX, COL1A2, COL3A1, SMAD3
Column: 41598_2024_Article_60717.nxml-Table_1-Gene

Genes (7): CD14, NT5E, CD44, PTPRC, THY1, CD34, ITGB1
Column: 41598_2024_60717_MOESM2_ESM.pdf-0-Antigen

Paper: PMC11074336
